Paper: PMC9650992
Source: Rummagene, which extracts columns of genes from supplementary tables. Genes are given as human symbols even where the study used another organism, and not in the table's order.

Column: main.nxml--Cluster
Caption: cluster and measurement data and subsequently analyze how pollutant concentrations vary per cluster. Consequently, **Table 2**  Ozone concentrations per clusterC1C2C3C4C5C6
Genes (5): C2 C3 C4A C5 C6
